Source: Rummagene, which extracts columns of genes from supplementary tables. Genes are given as human symbols even where the study used another organism, and not in the table's order.

Genes (16): ADRA1A, ADRA1B, ADRA2A, ADRB1, CCNA2, CHRM3, CYP1B1, CYP3A4, HAS2, JUN, MAOA, MMP1, PLAU, PTGS2, SELE, VCAM1
Column: main.nxml-Table_1-Gene_symbol

Genes (16): AKR1C3, CAV1, CCL2, CCND1, COL1A1, COL3A1, CXCL10, CXCL2, CXCL8, HIF1A, MMP3, MYC, NQO1, SERPINE1, TOP1, TOP2A
Column: main.nxml-Table_1-Gene_symbol_1

Genes (16): ADIPOR2, CA2, CD163, CTSD, CYCS, EPHB2, FASN, FOSL2, GSTA1, GSTA2, IRF1, LDLR, MCL1, MMP10, SLC6A4, SPP1
Column: main.nxml-Table_1-Gene_symbol_2

Genes (10): CCL2, CCND1, CXCL8, HIF1A, JUN, MMP3, MYC, PTGS2, SERPINE1, VCAM1
Column: main.nxml-Table_3-Key_target

Genes (48): ADIPOR2, ADRA1A, ADRA1B, ADRA2A, ADRB1, AKR1C3, CA2, CAV1, CCL2, CCNA2, CCND1, CD163, CHRM3, COL1A1, COL3A1, CTSD, CXCL10, CXCL2, CXCL8, CYCS, CYP1B1, CYP3A4, EPHB2, FASN, FOSL2, GSTA1, GSTA2, HAS2, HIF1A, IRF1, JUN, LDLR, MAOA, MCL1, MMP1, MMP10, MMP3, MYC, NQO1, PLAU, PTGS2, SELE, SERPINE1, SLC6A4, SPP1, TOP1, TOP2A, VCAM1
Column: mmc31.xlsx-Supplementary_File_4A_Compound--Node2

Genes (42): ADIPOR2, ADRA1A, ADRA1B, ADRA2A, AKR1C3, CA2, CAV1, CCL2, CCNA2, CCND1, CD163, COL1A1, COL3A1, CTSD, CXCL10, CXCL2, CXCL8, CYCS, CYP1B1, CYP3A4, FASN, FOSL2, GSTA1, GSTA2, HAS2, HIF1A, IRF1, JUN, LDLR, MAOA, MCL1, MMP1, MMP10, MMP3, MYC, NQO1, PLAU, PTGS2, SELE, SERPINE1, SPP1, TOP1
Column: mmc32.xlsx-string_interactions_short-node1

Genes (37): ADRA1B, CCL2, CCND1, CD163, COL1A1, COL3A1, CXCL10, CXCL2, CXCL8, CYCS, CYP1B1, CYP3A4, EPHB2, FASN, GSTA1, GSTA2, HAS2, HIF1A, IRF1, JUN, LDLR, MAOA, MCL1, MMP1, MMP10, MMP3, MYC, NQO1, PLAU, PTGS2, SELE, SERPINE1, SLC6A4, SPP1, TOP1, TOP2A, VCAM1
Column: mmc32.xlsx-string_interactions_short-node2

Genes (12): ADH1C, CA2, CHRM1, GABRA1, GRIA2, NCOA2, NR3C2, PGR, PRSS1, PTGS1, PTGS2, SLC6A2
Column: mmc33.pdf-19-Symbol

Genes (10): ADRB2, CA2, CHRM1, CHRM3, GABRA1, GRIA2, PTGS1, PTGS2, SLC6A3, SLC6A4
Column: mmc33.pdf-21-CHRM2

Genes (15): ADH1B, ADH1C, ADRA1B, CAMSAP2, CHRM1, CHRM2, CHRM3, GABRA1, GRIA2, LYZ, NCOA2, PGR, PTGS1, PTGS2, SCN5A
Column: mmc33.pdf-22-HSP90AB1

Genes (18): ADRA1A, ADRA1B, ADRB2, CHRM1, CHRM2, CHRM3, CHRM4, CHRNA2, DRD1, HSP90AB1, KCNH2, NCOA2, PGR, PTGS1, PTGS2, SCN5A, SLC6A2, SLC6A4
Column: mmc33.pdf-23-RXRA

Genes (15): BAX, BCL2, CASP3, CASP8, CASP9, GABRA1, HSP90AB1, JUN, MAP2, NCOA2, PGR, PON1, PRKCA, PTGS1, PTGS2
Column: mmc33.pdf-24-OPRM1

Genes (10): AR, CA2, CAMSAP2, ESR1, HSP90AB1, NCOA2, NOS2, PPARG, PTGS1, PTGS2
Column: mmc33.pdf-25-PTGS2

Genes (16): AKT1, AR, BAX, BCL2, CAMSAP2, DPP4, FOS, HSP90AB1, MMP9, NCOA1, NCOA2, PRSS1, PTGS1, PTGS2, RELA, VEGFA
Column: mmc33.pdf-26-PRSS1

Genes (18): AHR, APOD, CCNB1, CDK1, CYCS, EGLN1, FABP5, FOSL1, FOSL2, HIF1A, IGF2, MPO, NFATC1, NOX5, PTGS1, PTGS2, TDRD7, TP53
Column: mmc33.pdf-27-CASP3

Genes (15): AKT1, AR, BCL2, CASP3, CASP9, DPP4, GABRA1, HSP90AB1, JUN, MMP2, PPARG, PRSS1, PTGS1, PTGS2, VEGFA
Column: mmc33.pdf-28-HSP90AB1

Genes (14): CASP7, CASP8, CAV1, CTNNB1, CYP1A2, CYP3A4, F3, GJA1, HMOX1, MMP1, MMP10, MYC, NOS2, PTGS1
Column: mmc33.pdf-29-PTGS2

Genes (18): ADRA1B, AKT1, CAMSAP2, CHRM1, CHRM2, COLQ, DPP4, F7, GABRA1, HSP90AB1, IKBKB, NCOA2, PGR, PPARG, PRSS1, PTGS2, RELA, SLC6A2
Column: mmc33.pdf-30-AR

Genes (18): AHSA1, BAX, CASP3, CDK1, CYP1A1, CYP1A2, CYP3A4, HMOX1, ICAM1, JUN, MAPK8, MMP1, NR1I2, PPARG, SELE, STAT1, TNFAIP6, VCAM1
Column: mmc33.pdf-31-BCL2

Genes (18): ADH1C, AHR, AKR1C3, ALOX5, DIO1, GSTM1, GSTM2, GSTP1, HAS2, INSR, NCOA2, NR1I3, NR3C2, PGR, PPP3CA, PSMD3, SLC2A4, SLPI
Column: mmc33.pdf-32-CYP1B1

Genes (18): ADRA2A, ADRB1, ADRB2, AKR1B1, CHRM1, CHRM3, CTRB1, LTA4H, MAOA, MAOB, NCOA1, PLAU, PTGS1, PTGS2, RXRA, SCN5A, SLC6A2, SLC6A3
Column: mmc33.pdf-33-IGHG1

Genes (18): ADRA1B, AKT1, AR, BCL2L1, CASP9, CCND1, CDKN1A, CHRM2, DPP4, EGFR, GABRA1, HSP90AB1, NCOA2, PRSS1, PTGS1, PTGS2, RELA, VEGFA
Column: mmc33.pdf-34-ADRA1A

Genes (18): APP, CASP3, CDK4, ERBB2, IL10RB, IL6R, JUN, MAPK1, MDM2, MMP1, MMP9, NFKBIA, PCNA, PPARG, RB1, TNFAIP6, TOP1, TP53
Column: mmc33.pdf-35-MMP2

Genes (18): ADCY2, BIRC5, CASP7, CCNB1, CD40LG, GSTP1, ICAM1, IFNG, IL2RA, IL4, INSR, MCL1, NUF2, PTGES, SLC2A4, TOP2A, TYR, XIAP
Column: mmc33.pdf-36-HMOX1

Genes (17): ADRB2, AKR1B1, AR, DPP4, F7, HSP90AB1, KCNH2, MMP3, NCOA2, NR3C2, PGR, PPARG, PRSS1, PTGS1, PTGS2, RXRA, SCN5A
Column: mmc33.pdf-37-MET

Genes (18): AKT1, BAX, BCL2, BCL2L1, CASP9, CCND1, CDKN1A, EGFR, EIF6, FOS, GABRA1, MAOB, MAPK1, MMP2, MMP9, PLAU, RELA, VEGFA
Column: mmc33.pdf-38-COLQ

Genes (18): AHSA1, CASP3, CASP8, EGF, ELK1, IL6R, JUN, MMP1, NFKBIA, ODC1, POR, PRKCA, RAF1, RB1, SOD1, TNFAIP6, TOP1, TP53
Column: mmc33.pdf-39-IL10RB

Genes (18): ACACA, CAV1, CCL2, CDK1, CYP1A1, CYP1A2, CYP3A4, ERBB2, F3, GJA1, HMOX1, HSPA5, ICAM1, IL1B, MYC, PPARG, RUNX1T1, STAT1
Column: mmc33.pdf-40-HIF1A

Genes (18): BIRC5, CCNB1, COL1A1, CXCL8, CYP1B1, DUOX2, HSPB1, IFNG, IL2RA, NOS3, NR1I2, PLAT, PRKCB, PTGER3, SERPINE1, SULT1E1, THBD, VCAM1
Column: mmc33.pdf-41-SELE

Genes (18): ABCG2, AHR, COL3A1, CXCL11, CXCL2, DCAF5, GSTP1, HAS2, IL1A, MPO, NCF1, NFE2L2, NQO1, NR1I3, PARP1, PSMD3, SLC2A4, TOP2A
Column: mmc33.pdf-42-ALOX5

Genes (18): ACP3, CD40LG, CHUK, CLDN4, CTSD, CXCL10, E2F1, E2F2, HSF1, IGF2, IGFBP3, INSR, IRF1, PPARA, PPARD, RASSF1, RUNX2, SPP1
Column: mmc33.pdf-43-CHEK2

Genes (18): AR, CDK2, CDKN1A, DIO1, ESR1, GSTM1, GSTM2, HK2, HSP90AB1, MMP2, MMP9, NPEPPS, PCOLCE, PGR, PON1, RASA1, RELA, VEGFA
Column: mmc33.pdf-44-ERBB3

Genes (15): CD14, CXCL8, GABRA1, GSTA1, GSTA2, GSTM1, GSTM2, GSTP1, IGF2, IL6R, LBP, NCOA2, PGR, PRKCB, TNFAIP6
Column: mmc33.pdf-45-NFKBIA

Genes (13): CAMSAP2, CAT, DPEP1, ESR1, HAS2, HSP90AB1, NCOA2, NOS2, NR3C2, PGR, PTGS1, PTGS2, RXRA
Column: mmc33.pdf-46-NR3C2

Genes (18): ADRB2, AR, DPP4, ESR1, ESR2, F7, GSK3B, HSP90AB1, KCNH2, KDR, MAPK14, NCOA2, NOS2, PPARG, PTGS1, PTGS2, RXRA, SCN5A
Column: mmc33.pdf-48-PTGS2

Genes (11): CCNA2, CDK2, CHEK1, GSK3B, NCOA1, NCOA2, NR3C1, NR3C2, PGR, PTGS2, RXRA
Column: mmc33.pdf-49-CDK2

Genes (14): ADRB2, AR, CAMSAP2, ESR1, HSP90AB1, KCNH2, NCOA2, NOS2, PDE10A, PRSS1, PTGS1, PTGS2, RXRA, SCN5A
Column: mmc33.pdf-50-Unnamed_0

Genes (14): AR, CDK2, DPP4, ESR1, GSK3B, HSP90AB1, MAPK14, NOS2, PPARG, PRSS1, PTGS1, PTGS2, RXRA, SCN5A
Column: mmc33.pdf-51-KCNH2

Genes (18): ADRB2, AHSA1, AKT1, BAX, BCL2, CAMSAP2, CASP3, CASP9, CCND1, CDKN1A, EIF6, GABRA1, IL6R, JUN, KDR, PRSS1, RELA, TNFAIP6
Column: mmc33.pdf-52-CHEK1

Genes (18): AR, CCL2, CXCL8, ESR1, FNDC11, KCNH2, MCL1, MMP1, NCOA2, NOS2, PDE10A, PGR, PRKCD, PRSS1, PTGER3, PTGS2, RXRA, TEP1
Column: mmc33.pdf-53-TP53

Genes (14): ADRB2, AR, ESR1, ESR2, GSK3B, HSP90AB1, KCNH2, NCOA2, NOS2, PRSS1, PTGS1, PTGS2, RXRA, SCN5A
Column: mmc33.pdf-54-PTGS1

Genes (17): ADRB2, AR, BCL2, CAMSAP2, CDK2, CHEK1, DPP4, F7, HSP90AB1, NCOA1, NCOA2, NOS2, PGR, PRSS1, PTGS1, PTGS2, RELA
Column: mmc33.pdf-55-CAMSAP2

Genes (13): AKR1B1, BAX, CA2, CASP3, CASP8, CYP19A1, FASLG, FASN, HSP90AB1, PTGS1, PTGS2, RXRA, TP53
Column: mmc33.pdf-56-CDKN1A

Genes (15): AKT1, BCL2, CAMSAP2, CASP3, DPEP1, ESR1, HSP90AB1, MAPK1, MAPK3, NCOA1, NCOA2, PTGS1, PTGS2, RELA, SCN5A
Column: mmc33.pdf-57-ADRB2

Genes (18): ABCC1, ADIPOR2, APOB, BAD, CAT, CYP19A1, GSR, GSTP1, HMGCR, LDLR, MTTP, PLB1, PPARA, PPARG, SOAT2, SOD1, SREBF1, UGT1A1
Column: mmc33.pdf-58-FASN

Genes (18): ABAT, AR, CES1, CHEK1, DPP4, ESR1, ESR2, F7, GOT1, HSP90AB1, KCNH2, NCOA2, NOS2, PPARG, PRSS1, PTGS1, PTGS2, SOAT1
Column: mmc33.pdf-59-AKR1C1

Genes (18): BAX, BCL2, CASP9, CD163, CREB1, EPHB2, GSK3B, JUN, MAPK8, MMP9, NCOA2, PLA2G4A, PPARG, PTGS1, PTGS2, SCN5A, TIMP1, TP53
Column: mmc33.pdf-60-CAMSAP2

Genes (18): AR, CAMSAP2, CCNA2, CDK2, DPP4, ESR1, ESR2, GSK3B, HSP90AB1, MAPK14, NCOA2, NOS2, PPARD, PPARG, PRSS1, PTGS1, PTGS2, PYGM
Column: mmc33.pdf-61-RXRA

Genes (16): AKR1B1, AR, COLQ, ESR1, ESR2, F7, GABRA1, GRIA2, MAOB, NCF1, NCOA1, NCOA2, OLR1, PRSS1, PTGS2, RELA
Column: mmc33.pdf-62-CHEK1

Genes (15): ADRB2, AR, CAMSAP2, CHRM1, DPP4, ESR2, F7, HSP90AB1, NCOA1, NCOA2, NOS2, PRSS1, PTGS1, PTGS2, SCN5A
Column: mmc33.pdf-63-CAMSAP2

Genes (16): ADRA1B, ADRA1D, ADRB2, CAMSAP2, CHRM1, CHRM3, ESR1, HSP90AB1, HTR3A, NCOA2, OPRM1, PRSS1, PTGS1, PTGS2, RXRA, SCN5A
Column: mmc33.pdf-65-HSP90AB1

Genes (17): ADRB2, CCNA2, CHEK1, DPEP1, ESR1, GSK3B, HSP90AB1, KDR, MAOB, MAPK14, NOS2, PGR, PKIA, PPARG, PTGS2, RXRA, SLC6A4
Column: mmc33.pdf-66-PTGS2

Genes (17): AR, CAMSAP2, CDK2, CHEK1, CHRM1, CHRM3, DPP4, DRD1, ESR1, ESR2, HSP90AB1, NCOA2, NOS2, PRSS1, PTGS1, PTGS2, SCN5A
Column: mmc33.pdf-67-PTGS1

Genes (18): ADRA1A, ADRA1B, ADRB2, CAMSAP2, CCNA2, CDK2, CHRM2, CHRM4, DPP4, ESR2, HSP90AB1, MAPK10, OPRM1, PRSS1, PTGS2, RXRA, SLC6A3, SLC6A4
Column: mmc33.pdf-68-CHRM5

Genes (18): ADRA1D, AR, CAMSAP2, CCNA2, CDK2, CHEK1, DPP4, ESR1, ESR2, GSK3B, HSP90AB1, MAPK14, NCOA2, NOS2, PPARG, PRSS1, PTGS2, SCN5A
Column: mmc33.pdf-69-OPRD1

Genes (18): ADRA1B, ADRA1D, ADRB1, ADRB2, AR, CHRM1, CHRM3, COLQ, DRD1, ESR1, ESR2, PPARG, PTGS1, PTGS2, RXRA, SCN5A, SLC6A3, SLC6A4
Column: mmc33.pdf-70-NOS2

Genes (17): CAMSAP2, CCNA2, CDK2, CHEK1, CHRM5, DPP4, GSK3B, HSP90AB1, LTA4H, MAOB, MAPK14, NCOA1, NCOA2, NOS2, OPRM1, PKIA, PRSS1
Column: mmc33.pdf-71-GABRA1

Genes (18): ADRA1A, ADRB2, AR, CDK2, CHEK1, CHRM1, DPP4, ESR1, ESR2, GSK3B, HSP90AB1, MAOB, MAPK14, PPARG, PTGS2, RXRA, SLC6A3, SLC6A4
Column: mmc33.pdf-72-PTGS1

Genes (17): AR, ATP5F1B, CAMSAP2, CCNA2, COLQ, DPEP1, ESR1, HSD3B1, HSD3B2, IL4, JUN, NOS2, PKIA, PPARG, PTGS1, PTGS2, RXRA
Column: mmc33.pdf-73-PRSS1

Genes (18): ADRB2, AR, CAMSAP2, CCNA2, CDK2, CHEK1, DPP4, ESR1, ESR2, GSK3B, HSP90AB1, KCNH2, MAPK14, NCOA2, NOS2, PPARG, PRSS1, PTGS2
Column: mmc33.pdf-74-ESR2

Genes (14): AR, BACE1, CAMSAP2, COLQ, ESR1, ESR2, F7, GSK3B, KCNH2, KDR, NOS2, PPARG, PTGS2, SCN5A
Column: mmc33.pdf-75-MAPK14

Genes (17): AR, CAMSAP2, CCNA2, CDK2, DPP4, ESR1, ESR2, GSK3B, HSP90AB1, MAPK14, NCOA2, NOS2, PPARG, PRSS1, PTGS1, PTGS2, SCN5A
Column: mmc33.pdf-76-ESR2

Genes (18): AR, CAMSAP2, CCNA2, CDK2, COLQ, DPP4, ESR1, ESR2, GSK3B, HSP90AB1, KCNH2, MAPK14, NOS2, PPARG, PRSS1, PTGS2, RXRA, SCN5A
Column: mmc33.pdf-77-HSP90AB1

Genes (15): AR, CAMSAP2, CCNA2, CDK2, CHEK1, ESR1, ESR2, GSK3B, HSP90AB1, MAPK14, NCOA2, NOS2, PRSS1, PTGS1, PTGS2
Column: mmc33.pdf-78-CDK2

Genes (18): ADRA1B, AR, CA2, CAMSAP2, CCNA2, CDK2, CHEK1, ESR1, ESR2, GSK3B, MAPK14, NCOA2, NOS2, PPARG, PTGS1, PTGS2, RXRA, SCN5A
Column: mmc33.pdf-79-ESR1

Genes (17): AR, CAMSAP2, CCNA2, CDK2, CHEK1, ESR1, ESR2, GSK3B, MAPK14, NCOA1, NCOA2, NOS2, PPARG, PRSS1, PTGS2, RXRA, SCN5A
Column: mmc33.pdf-80-AR

Genes (18): AR, CAMSAP2, CCNA2, CDK2, CHEK1, COLQ, DPP4, ESR1, ESR2, F7, GSK3B, KDR, MAPK14, NOS2, PPARG, PRSS1, PTGS2, SCN5A
Column: mmc33.pdf-81-PTGS2

Genes (18): AR, CAMSAP2, CDK2, CHEK1, COLQ, DPP4, ESR1, F7, GSK3B, HSP90AB1, KDR, NOS2, PPARG, PRSS1, PTGS1, PTGS2, RXRA, SCN5A
Column: mmc33.pdf-82-F7

Genes (15): ADRA1B, CAMSAP2, CCNA2, CDK2, CHEK1, ESR1, F7, GSK3B, HSP90AB1, NCOA1, PRSS1, PTGS1, PTGS2, RXRA, SCN5A
Column: mmc33.pdf-83-MAPK14

Genes (18): ADRA1B, ADRB2, AR, CCNA2, CDK2, CHEK1, CHRM1, COLQ, ESR1, ESR2, GSK3B, MAPK14, NOS2, PPARG, PRSS1, PTGS2, RXRA, SCN5A
Column: mmc33.pdf-84-CAMSAP2; mmc33.pdf-101-CHEK1

Genes (18): ADRA1B, ADRB2, AR, CA2, CAMSAP2, CHRM1, ESR1, ESR2, GSK3B, HSP90AB1, MAPK14, NOS2, PPARG, PTGS1, PTGS2, SCN5A, SLC6A3, SLC6A4
Column: mmc33.pdf-85-NCOA1

Genes (15): AR, CAMSAP2, CCNA2, CHEK1, ESR1, HSP90AB1, LTA4H, MAOB, NCOA1, NOS2, PKIA, PPARG, PTGS1, PTGS2, RXRA
Column: mmc33.pdf-86-CDK2

Genes (15): ADRB2, AR, CAMSAP2, CCNA2, CDK2, CHEK1, ESR1, ESR2, GSK3B, HSP90AB1, KDR, MAPK14, NOS2, PPARG, PTGS2
Column: mmc33.pdf-87-CA2

Genes (17): AR, CAMSAP2, CCNA2, CDK2, DPP4, ESR1, ESR2, F7, GSK3B, HSP90AB1, KCNH2, KDR, MAPK14, NCOA2, NOS2, PPARG, PTGS2
Column: mmc33.pdf-88-HSP90AB1

Genes (12): AR, CAMSAP2, CHEK1, ESR1, KCNH2, KDR, NCOA1, NCOA2, NOS2, PPARG, PRSS1, PTGS2
Column: mmc33.pdf-89-CDK2

Genes (16): AR, CAMSAP2, CCNA2, CHEK1, COLQ, DPP4, ESR1, ESR2, GSK3B, HSP90AB1, NCOA2, NOS2, PPARG, PRSS1, PTGS2, SCN5A
Column: mmc33.pdf-90-AR

Genes (17): ADRA1B, ADRB2, AR, CAMSAP2, CCNA2, CHEK1, DPP4, ESR1, ESR2, GSK3B, HSP90AB1, KDR, NCOA2, NOS2, PPARG, PRSS1, PTGS2
Column: mmc33.pdf-91-F7

Genes (17): AR, CAMSAP2, CCNA2, CDK2, CHEK1, DPP4, ESR1, ESR2, GSK3B, HSP90AB1, KCNH2, MAPK14, NCOA2, NOS2, PPARG, PRSS1, PTGS2
Column: mmc33.pdf-92-MAPK14

Genes (14): ADRB2, AR, CAMSAP2, CCNA2, CDK2, CHEK1, DPP4, F7, HSP90AB1, NCOA2, PPARG, PRSS1, PTGS2, SCN5A
Column: mmc33.pdf-93-HSP90AB1

Genes (15): AR, CAMSAP2, CHEK1, DPP4, ESR1, ESR2, GSK3B, HSP90AB1, KCNH2, KDR, NCOA2, NOS2, PPARG, PRSS1, PTGS2
Column: mmc33.pdf-94-CAMSAP2

Genes (15): AR, CAMSAP2, CCNA2, CDK2, CHEK1, DPP4, ESR1, HSP90AB1, KDR, MAPK14, NCOA2, NOS2, PPARG, PRSS1, PTGS2
Column: mmc33.pdf-95-CDK2

Genes (16): AR, CAMSAP2, CCNA2, CDK2, CHEK1, COLQ, ESR1, ESR2, F7, GSK3B, NOS2, PPARG, PRSS1, PTGS1, PTGS2, SCN5A
Column: mmc33.pdf-96-AR

Genes (18): AR, CAMSAP2, CCNA2, CDK2, CHRM1, CHRM3, ESR1, ESR2, GSK3B, HSP90AB1, KCNH2, NCOA1, NOS2, PPARG, PRSS1, PTGS1, PTGS2, SCN5A
Column: mmc33.pdf-97-COLQ

Genes (18): ADRA1B, ADRA1D, ADRB2, AR, CAMSAP2, CCNA2, CDK2, ESR1, ESR2, GSK3B, MAPK14, NCOA1, OPRD1, OPRM1, PPARG, PRSS1, RXRA, RXRB
Column: mmc33.pdf-98-HTR3A

Genes (15): AR, CAMSAP2, CCNA2, CDK2, ESR1, F7, GSK3B, HSP90AB1, KDR, MAPK14, NCOA2, NOS2, PPARG, PTGS2, SOD1
Column: mmc33.pdf-99-PTGS2

Genes (16): AR, CAMSAP2, CCNA2, CDK2, COLQ, DPP4, ESR1, ESR2, GSK3B, HSP90AB1, MAPK14, NOS2, PPARG, PRSS1, PTGS1, PTGS2
Column: mmc33.pdf-100-KDR

Genes (12): AR, CAMSAP2, CCNA2, ESR1, HSP90AB1, NCOA1, NCOA2, NOS2, PRSS1, PTGS1, PTGS2, SCN5A
Column: mmc33.pdf-102-RXRB

Genes (17): ADRB2, AR, CAMSAP2, CDK2, ESR1, ESR2, GSK3B, HSP90AB1, MAPK14, NCOA2, NOS2, PPARG, PRSS1, PTGS1, PTGS2, RXRA, SCN5A
Column: mmc33.pdf-103-PPARG

Genes (13): CAMSAP2, CCNA2, CDK2, CHEK1, COLQ, DPP4, ESR1, ESR2, GSK3B, HSP90AB1, MAPK14, PPARG, PRSS1
Column: mmc33.pdf-104-RXRA

Genes (13): AR, CDK2, CHEK1, DPP4, ESR1, ESR2, GSK3B, HSP90AB1, MAPK14, NOS2, PPARG, PTGS2, SCN5A
Column: mmc33.pdf-105-CCNA2

Genes (13): ADRB2, CAMSAP2, CCNA2, CDK2, CHEK1, COLQ, ESR1, HSP90AB1, KDR, PRSS1, PTGS1, PTGS2, RXRA
Column: mmc33.pdf-106-HSP90AB1

Genes (15): ADRA1B, ADRB2, CAMSAP2, DPEP1, ESR1, ESR2, GABRA1, HSP90AB1, MAOB, NOS2, PKIA, PTGS1, PTGS2, SCN5A, SLC6A4
Column: mmc33.pdf-107-HSP90AB1

Genes (15): AR, CAMSAP2, CCNA2, CDK2, CHRM1, DPP4, ESR1, GSK3B, HSP90AB1, NCOA2, NOS2, PPARG, PRSS1, PTGS1, PTGS2
Column: mmc33.pdf-108-AR

Genes (17): ADRB2, AR, CCNA2, CDK2, CHEK1, DPP4, ESR2, GSK3B, MAOB, MAPK14, PPARG, PRSS1, PTGS2, RXRA, SCN5A, SLC6A3, SLC6A4
Column: mmc33.pdf-109-ESR1

Genes (18): ADRA1B, ADRA1D, ADRB2, AR, CAMSAP2, ESR1, ESR2, GSK3B, HSP90AB1, KCNH2, KDR, MAPK14, NOS2, PPARG, PTGS1, PTGS2, RXRA, SCN5A
Column: mmc33.pdf-110-PKIA

Genes (18): AR, CAMSAP2, CCNA2, CDK2, DPP4, ESR1, ESR2, GSK3B, HSP90AB1, MAPK14, NCOA1, NCOA2, NOS2, PPARG, PRSS1, PTGS1, PTGS2, SCN5A
Column: mmc33.pdf-111-CDK2

Genes (18): ADRA1B, ADRB2, AR, CAMSAP2, ESR1, ESR2, F7, GSK3B, HSP90AB1, KCNH2, KDR, MAPK14, NCOA2, NOS2, PPARG, PTGS1, PTGS2, SCN5A
Column: mmc33.pdf-112-PRSS1

Genes (18): ADRA1B, AR, CA2, CAMSAP2, CCNA2, CHEK1, CHRM1, ESR1, ESR2, NCOA1, NCOA2, NOS2, PPARG, PRSS1, PTGS1, PTGS2, SCN5A, SLC6A3
Column: mmc33.pdf-113-CDK2

Genes (18): ADRB2, BCL2, CAMSAP2, CCNA2, CCND1, CDK2, CDK4, CHEK1, EIF6, FOSL2, GSK3B, HSP90AB1, MAPK1, NCOA2, NOS2, RB1, RELA, STAT3
Column: mmc33.pdf-114-MAPK14

Genes (18): ADRA1B, ADRB2, AR, CDK2, CHEK1, COLQ, ESR1, ESR2, F7, GSK3B, HSP90AB1, KCNH2, MAPK14, PPARG, PRSS1, PTGS2, RXRA, SCN5A
Column: mmc33.pdf-115-PTGS1

Genes (18): ADRA1B, ADRB2, AR, CAMSAP2, CHRM1, CHRM3, COLQ, ESR1, KCNH2, NCOA1, NCOA2, NOS2, PPARG, PTGS1, PTGS2, RXRA, SCN5A, SLC6A3
Column: mmc33.pdf-116-CCNA2

Paper: PMC11481653 (part 1 of 2)
